Paper: PMC9391397 (part 2 of 10)
Gene lists read by software from the paper's tables and supplementary files (Rummagene). Names were converted to human gene symbols, whatever the organism studied; row order is not kept.

Column: 41536_2022_237_MOESM12_ESM.xlsx-Late_podocytes_stress-gene
Caption: top marker genes for each cluster (Fig. 2a, b, Supplementary Fig. 2b–d, Supplementary Data **5**)  Supplementary data 5
Genes (401): IMPDH1, CORO2B, MRGPRF, HAGH, NTRK2, PLA2R1, SPOCK2, FOXD2, CD2AP, THSD7A, MAL2, MAPK3, DDN, RAB3C, TIPARP, ST3GAL1, PTH1R, P4HA2, VTI1A, SLC1A5, ANXA1, SRSF5, EZR, FGF1, PLEC, CHD7, PNKD, ABHD3, BST2, CLTB, AQP3, SYTL1, PRXL2A, GSTA4, PTGDS, ANKRD65, MYL6, ACTN4, TOB1, DST, SRSF11, TTC14, H1-2, CYB5D2, PCBP1, TCP1, SLC48A1, LTBP4, RTN4, WASHC1, DNAJA4, VEGFA, RGS3, TCEAL2, MRPS6, EPHX1, SRGAP2C, FAM50A, LEPROT, PRMT6, IRF1, TCF21, ENPEP, MOB4, AHSA1, DACH1, S100A4, CD47, CD81, DDIT4, SLC6A6, SEL1L, TNNT1, HACD2, BTG2, DNAJB4, ARMH4, TRA2B, EIF3M, RASSF8, SH3RF1, CALM2, CPXM1, GOLIM4, KANK1, TMEM179B, DYNLL1, WT1, MYO1E, NPHS1, HSPD1, HSPA6, ATF3, ITM2B, RPL36AL, ST3GAL6, MXRA8, GSN, CLIC5, AOPEP, BAG3, IQGAP2, TSPYL2, PPP1R15A, GYPC, P4HTM, RRAS, TYRO3, HSPA1A, FAM89A, MYOZ1, TULP4, CDC42EP3, CIRBP, TUBB2A, ECHDC2, ARHGAP28, NLRP1, CA10, EMC7, ZYX, DNAJB1, GADD45A, NRIP2, INF2, PURA, RBMS1, TRIOBP, RNH1, COX5B, NDRG2, DDRGK1, JAKMIP2, TIMP2, FOXC1, ACKR3, NFIC, CGNL1, NTRK3, TIMP1, HSPE1, BBLN, IQCJ, AHNAK, ID2, CCBE1, WASF2, STAC, CAST, CREM, JUN, HSPA1B, NES, CDC14A, MTRES1, DPYSL3, ARID3A, PARD3B, UBC, SYTL4, HSP90AB1, WFIKKN1, CA11, DHX36, PDLIM7, HMGN3, REEP5, TERF2IP, LMX1B, DYNLRB1, NRIP1, FRMD3, S100A11, GPNMB, GADD45G, NDUFAF3, SEMA3B, HSBP1L1, NFKBIA, MAGI2, CRYAB, CFAP45, MFGE8, C11orf87, DAG1, SERPINH1, SELENOP, DDX17, GPHN, HINT1, NPAS3, VWA1, ADO, ZDHHC6, RBPMS, PPP1R7, PTN, PTPRO, ST6GALNAC3, HERPUD1, LEFTY1, YWHAG, PLS3, FKBP4, FIS1, PTBP3, SPTAN1, PLCG2, HOXD1, ATP6V0B, CACYBP, PLTP, EEA1, CDKN1B, SERTAD1, LRRFIP1, STIP1, PALS1, NPNT, PLAC8, BAMBI, RNASEH2C, EMP3, CAMK2A, SLC9D1, OAZ1, FRMD1, ARHGEF3, NTNG1, PRUNE2, CNTFR, LIN7B, H2AJ, ZFAND2A, RAB3IL1, UBB, SCN7A, CTTNBP2, HTRA1, HEXIM1, CDKN1A, SRGAP2, JMJD6, ID3, TSPAN5, RETREG1, PDE4DIP, VASN, IRF2BPL, MYL9, ARMCX3, PLCE1, HIPK2, PDLIM2, SLC5A3, F3, ANXA2, DNAJB6, NCOR2, DUSP23, SEMA3G, TMSB4X, FOS, NEBL, TRIM17, MAFB, AQP7, TPGS1, HSPB1, GADD45B, COMMD7, PTMS, CITED2, H2AC25, MRPL18, JUND, HSPH1, MXD4, TCF7L1, DACH2, SAMD11, MBOAT7, ARGLU1, FOSB, MAGED2, DEDD2, ANGPT1, TMEM132A, HRAS, MYO1C, PHYHIP, TAGLN2, S100A6, EBAG9, GPSM1, SLC3A2, TST, ID4, NFE2L3, CDKN1C, CBX6, PTPRQ, AKT2, SBDS, TCEAL3, PALLD, CTNNAL1, CD151, FAT1, TLE3, FOLR1, TXNIP, COX14, PODXL, BMP2, TAF7, HSPA4L, SPON2, MTSS1, ADAMTS7, CASZ1, MME, CBLB, FRS2, MMP23B, GSTT2B, ADAMTS9, NHERF2, H2AC6, TENT5A, XKR4, THBS1, PHACTR4, HSPA8, SH3BP5, SRRM2, CHORDC1, AIF1, TSLIG3A, SRGAP1, NME3, TPPP3, IER5, FKBP2, VAMP2, PLD3, NPW, LITAF, SSBP2, TRIM54, BEX4, TMEM106B, DUSP1, SOST, KCNH2, SYNPO, TJP1, CPEB4, GAS1, AKAP8L, EHD4, ARMCX6, TRIB2, HNRNPU, PRRC2C, TGFBR3, TSC22D3, MGAT5, FOXO3, TCEAL9, ZNF503, PON2, CMTM3, GABRA2, RSRC2, CD63, RIPOR1, MCC, FSIP2, LRFN4, SAT1, SDC2, CLK1, ACSL3, TMOD3, FOXD1, NECTIN2, CMYA5, DNAJA1, ROBO2, BGN, SQSTM1, RRBP1, WBP2, PCMT1, ALCAM, HSP90AA1, NPHS2, HSPA12A, GMDS, GABARAPL2

Column: 41536_2022_237_MOESM12_ESM.xlsx-Hypoxic_podocytes-gene
Caption: top marker genes for each cluster (Fig. 2a, b, Supplementary Fig. 2b–d, Supplementary Data **5**)  Supplementary data 5
Genes (540): PGK1, PTPRF, PNRC1, KDM5B, RBMS1, NDUFC1, ZNF207, CDKN1B, SHMT2, AJUBA, SAP30, SPRY1, GOLGA4, FGF11, EIF3M, PDIA4, BEND5, F2R, LAMP2, NDRG1, CHST2, OST4, SYF2, SERINC1, H1-2, MAFF, PGAM1, ZNF12, ALKBH5, SERINC3, DENND5A, ARID5B, TIMP3, AHDC1, TMEM123, HILPDA, CADM1, RAB3GAP2, JUP, CIART, PLOD1, KRT19, DUSP5, RLF, LNPK, CBLB, NOL3, TTC3, SMAD3, TINAGL1, RAB11FIP1, SLC38A2, VLDLR, FNIP1, GDF15, WT1, MRPL17, PFKP, PTGS1, WNT2B, HK2, HIF3A, CCN1, SLC35E1, HNRNPC, LOX, NPEPPS, PTGES, TNIP1, HDHD5, PTGER4, ZNF608, TGFBR3, CREBRF, ARHGEF3, DSC2, VWA1, N4BP2L2, ZNF609, PARD3B, CDKN1C, HSPA5, KCNH2, COPS2, ARHGAP28, CDON, RNF24, ARHGAP23, P3H2, GBE1, NPNT, H3-3B, UBE2B, ZNF160, LDHA, LTN1, IER5, MTFP1, YAP1, TMEM45A, DYNC2I1, LCOR, COL5A2, SNX9, GRPEL1, SLC16A3, RBPJ, EFNB2, SLC44A2, PRKAA2, LY6E, CSNK2A1, TBC1D15, HIF1A, PODXL, NFKB2, TMEM178A, HS3ST3B1, RYBP, CANX, SNAPC1, PLCXD1, CDH11, AARS1, FOXL1, INHA, SLC16A1, ASNS, SORL1, TCF21, NXPH4, SULF1, LAMA5, PPP1R3C, COL4A1, PTMA, STAT3, STAG2, SLC3A2, MEST, DPCD, MYH10, EIF1, PCM1, HSPA1B, GAPDH, GLUL, PAICS, ARID3B, GSN, WSB1, YBX3, CGNL1, JMJD1C, KLHL29, SEC62, CLIC5, AFF4, PGM1, RPS29, FRS2, FOXP1, CFAP96, PABPC1, ACTN4, PLPP3, WASF2, MKRN1, TGFB1, ZFP36L1, C8orf58, ZNF395, ARHGAP29, DHRS3, KLRB1, GAS1, DDX41, ITIH5, TPD52, KLK6, RSL24D1, EIF1AX, MAGI2, WNT5A, PPP4R2, EVA1B, GOLGA8B, SELENOP, KMT2C, NDNF, CCL28, IGF1R, CCNG2, SNCA, DDIT3, PTPRO, POLR1D, DDX3Y, SFXN1, PRSS23, ACTG1, FZD7, OBSL1, TPM1, SLC38A6, EFNB1, ATP6V1C1, HES4, NFIL3, SINHCAF, SUN1, PTTG1IP, RNASET2, HERPUD1, CCBE1, ACKR3, DDR1, BNIP3L, FRMD1, CAVIN2, TPI1, RPS28, MYADM, ANXA1, CPAMD8, LMO2, CAVIN1, NECAB1, PCDH9, MBNL2, TMEM258, TRAM2, AP3S1, COL4A2, ZNF316, MINDY2, TESC, HELZ, RBPMS, CCN2, PAWR, VAPA, PHF3, NFAT5, SERINC5, SPSB1, MEF2A, TAF1D, ANKZF1, RBIS, AOPEP, BBX, ADD3, BIRC7, GRK5, SLC25A36, NPHP3, PIM3, PLOD2, CSRP1, STC1, S100A6, DLC1, NCK2, MIDN, CHPF, TARS1, YEATS2, PIAS2, NRP1, RSBN1, XBP1, MYH9, ERO1A, ABCA2, SLC2A1, PLK2, CEBPZ, QKI, BRD4, OBSCN, PFKFB4, PCOLCE2, VKORC1, TNNI1, MYOF, INSIG2, IKBIP, USP28, NBL1, RPL23A, FLCN, DYRK2, CAST, FOSL2, AGPAT5, ESYT2, MGST1, TET1, FAM162A, HLA-DQB1, ZNF654, RGS4, POFUT4, CELF2, GPI, TLE4, CEBPB, IGLON5, PDGFRB, ATXN1, SAMD1, TSPAN2, RORA, C1orf21, GYS1, DNAJB4, YTHDC1, JUNB, PDK3, FXR1, ALDOA, SIK3, ST6GALNAC3, IGFBP2, MIF, PRTG, RPS21, GAS6, HOXA4, TFF3, IER3, NEBL, PUM2, ATF4, DARS1, KAT6B, RPS27, TBL1XR1, FBL, MRC2, FBLN2, RNMT, NOTCH2, PFKL, CLK1, IDS, EIF4A2, P4HA1, TRIM8, KISS1R, KDM4B, BOD1L1, IRF2BP2, IGFBP5, ANKRD37, ZHX2, PPP1R13L, CRIM1, AXL, FOXK1, FSCN1, RBM39, IARS2, SIX1, PDK1, PPFIA4, ARRDC3, PRELID2, ENO2, LONP1, IGFBP3, EFNA3, KMT2E, EGLN3, STON2, MXI1, WDR45B, CNTFR, CDCA7L, ANGPTL4, RPL37A, PLAG1, NTRK2, ALDOC, RDH13, PTP4A1, TPPP3, PPP2R5B, STC2, ARHGAP5, AGRN, NRN1, PJA2, AKAP12, BNIP3, NUMA1, HES1, TRIB3, SPATA13, H2AC25, NRIP1, ARAP1, PAM, BTG1, CDK6, MIMS1, PHF19, UACA, WDR54, RAF1, FOXC2, P4HA2, SEC61G, LAMC1, TCF7L1, ZMIZ1, JAG1, SQSTM1, ZNF292, GPSM1, HSP90B1, CCNL1, DDIT4, MAFB, RIOK3, H1-0, ZFP36L2, NAMPT, PDIA6, PLAAT3, FBXO21, TMEM266, ZNF703, PCBP2, MED15, VEGFA, DSP, BHLHE40, VIM, STX16, SREK1IP1, TXLNB, AK2, WASL, TRIM28, MAP2K1, NTM, RPL38, PHLDA2, ENO1, MARCKS, KDM3A, LEFTY1, ADM, SRP54, G0S2, DSG2, GADD45B, GPC6, FGFRL1, COXFA4L2, SLC2A3, CTNNAL1, MLLT3, GPR146, KLF10, CITED2, MSI2, SPAG4, CXXC5, EGLN1, ANKRD12, SPINT2, FNBP1, KIRREL1, IRS2, SRGAP1, RND3, FAM13A, AK4, GNL3, AIF1L, ARLN, NUP58, RPL22L1, AMOTL2, TSPAN9, LOXL3, MXRA7, PAPPA, PDLIM5, KAZN, PGRMC2, CCDC85C, DIPK2A, RAB20, TFRC, LTAP1, RPL37, KDM4C, PHLDA1, ANKRD33B, CHD7, BMP2, CCDC80, PKM, MLXIP, ATP1A1, TMCC3, DDX18, GOLGA8A, NPHS1, CIRSR, NOTCH3, TCERG1, TNFRSF12A, GGA2, EIF4B, DUSP3, LITAF, MYO1E, PFKFB3, MMP23B, DYNC1I2, KTN1, RPL21, HLA-DRB1, LTBP4, BST2, H2BC5, EPRS1, PCBP1, CLSTN1, TJP1, GPNMB, CDC42EP3, RSRC2, IL1R1, FYN

Column: 41536_2022_237_MOESM12_ESM.xlsx-Mesenchymal-like-gene
Caption: top marker genes for each cluster (Fig. 2a, b, Supplementary Fig. 2b–d, Supplementary Data **5**)  Supplementary data 5
Genes (394): TINAGL1, LOXL2, MEIS3, FLNC, ABCA1, RAB31, PMEPA1, LYPD1, EGR1, TSPAN2, FOXC2, ANKRD1, DIPK2A, DPYSL3, ZFP36L2, MTHFD2, GOLGA8A, SLC4A7, AEBP1, PHACTR2, PGM2L1, RPL13A, DPPA4, GNL3, INHBA, JUNB, MYH10, SLIT3, SOCS3, LTBP1, AXL, ZFP36L1, ANKRD33B, TENM3, SMCO4, LAYN, PTBP2, CEP170, PDE1A, IRF2BP2, SERINC5, KIRREL1, FAT4, COL2A1, TIMP3, RHOU, DDX18, IGFBP3, NRP2, RPS12, C1orf21, BNIP3L, IFI16, RPS18, FHL1, ESF1, NUCLEOLIN, NRP1, ATRX, SYNJ2, COL5A1, IER3, COL5A2, CRIM1, MYOF, RND3, COL4A1, LPP, RPS29, KLF10, GASK1B, PCDH9, UACA, COL4A5, KLK6, LRATD2, SHISA2, FHL2, SPRY1, CDH6, FHL3, HS6ST1, NR3C1, COL16A1, RRBP1, METRNL, ZMYM2, COL1A2, ANGPTL4, SMAD6, FOXP1, IGFBP4, MEX3A, NCAM1, GOLGA8B, TWSG1, CXCL12, RBPJ, BMPR2, ERRFI1, STAT3, PPP4R1, PTP4A1, CDC42BPA, AFDN, EIF3A, CTSC, GALNT2, FOXP4, DCN, APP, CALD1, SPOCK1, FSCN1, MBNL2, COL1A1, SON, SELENOM, COL26A1, TLE1, SGIP1, CCN1, PDE3A, SINHCAF, EGR2, TNFRSF12A, GLIPR2, PHLDA1, RSU1, DNAJC22, ZNF362, NPW, PAWR, TGFB1, BASP1, CAPN2, NOP58, RHOBTB3, ITGAV, C1QL4, TUBB6, TCEAL7, RPL31, VMP1, ZDHHC17, RPL21, MLXIP, SSR1, QKI, DSP, KTN1, CNN3, CLDN11, CXXC5, ANGPT2, LAMC1, TNFRSF10D, FKBP5, CNTN5, IL6ST, DYNC1H1, GADD45B, CUX1, DLC1, IER5L, DEUP1, RPL38, TAGLN, SPECC1, FSTL1, CAVIN1, WSB1, SMAD9, IGF1R, SLC2A3, S100A10, GUCY1A1, RBP1, CALU, CCL2, RUNX2, MARCKS, RPS20, BGN, NOTCH2, TCERG1, EIF4G2, MYH9, CCND2, FGFRL1, CXXC4, PCDHB2, TLE4, UBE2D1, FLNA, SKIL, PAX8, ST3GAL2, SCAF11, KDM5B, FN1, RPL7, TES, TNS3, PELI1, ARRDC3, EFNA5, N4BP2L2, CDH2, MCL1, DAPL1, PRRX2, TPM1, CCND1, FOS, ROBO1, CDH11, PNN, IRS1, ABCC9, SEC24D, PLK2, PLEKHA6, SPSB1, SUCO, TBX1, CNN2, NREP, MAP1B, RPL34, F2R, CNTN4, REST, RAI14, PLAT, PDGFRB, SMAD7, PABPC1, NKTR, KLF6, ATF3, SESN3, HSPA2, DUSP5, SEMA6D, FNDC3B, RPL39, CKAP4, MMP11, COXFA4L2, DYRK2, CADM1, MDFI, COL4A2, P4HA1, GLIS3, MEST, VCL, FNBP1, SFRP1, SMAD3, HBEGF, PMP22, MYLK, ID4, CTNNB1, RAPGEF3, SLC8A1, PLEKHH2, THY1, RGS4, HSPA1B, ADAM10, TRIM37, SNAPC1, PBX1, SLC2A1, RPL37A, CAV2, GJA1, HOXC8, RBM25, CAVIN3, CAV1, THAP12, FRMD4B, MAP4K4, PLPPR3, OGFRL1, AMOTL2, IGFBP2, HEY2, TFPI2, PDGFC, NAP1L1, KRT8, NR2F2, TPM2, LBH, FKBP10, TBL1XR1, IMPDH2, CCN2, LRP1, PPP3CA, HIF1A, ARID1B, PLOD2, ARID5B, SNAI2, JAG1, GPC3, VIM, ID3, AKAP12, BCAT1, LUZP1, COL3A1, FLRT2, RPL36A, JMJD1C, ANXA5, SH3KBP1, MARCKSL1, SH3BP4, CCDC88A, SYNCRIP, NRG3, MYO10, NFIA, GAS7, CPE, RNMT, RPL27, IRS2, IER2, ROCK2, SCARF2, FJX1, NLRP1, ENAH, B2M, MYADM, SLC16A3, FAM133B, PRSS23, NOTCH3, IGFBP5, MGST1, EXT1, SUPT20H, PCNX1, SERPINH1, WNT2B, AGO3, DDX21, THRB, CFH, SDC2, RPL23A, ARHGAP24, RHOB, AFAP1L2, ACTN1, GFRA2, KAZN, CDK6, CD276, SWAP70, SOX4, WDR86, HIPK2, C1orf198, ITGA3, FRAS1, MFAP2, PRTG, PHLDA3, TENM4, FABP5, COL18A1, TTC3, ABLIM1, LMO2, HOXA3, NEXMIF, AJUBA, ADAMTS1, LHFPL2, RPL37, MIDN, PHLDA2, PPP1R14C, TNNI1

Column: 41536_2022_237_MOESM12_ESM.xlsx-Pretubular_aggregate_renal_vesi-gene
Caption: top marker genes for each cluster (Fig. 2a, b, Supplementary Fig. 2b–d, Supplementary Data **5**)  Supplementary data 5
Genes (484): DAW1, S100A16, NRXN2, LAMP5, TMEM123, PCSK1N, MORN5, DYNLRB2, LYPD6B, PLAT, MICOS13, C6orf118, GRIN2A, VCAN, BDH2, RPL39, PCP4, DZIP3, SPMIP6, DYNC2H1, DNALI1, RHOBTB3, MFF, TUBA1A, RASSF7, ESAM, KLF13, TYMP, CRIP2, ADAMTS1, GLB1L2, BICC1, RPL29, IL17RD, MAL, UBAC2, CFAP90, RSPH9, RPL12, SRI, ENKUR, TSPAN12, RGS2, RPL18A, ZNF385B, APOBEC3C, FREM1, ELOB, CDH16, TMSB10, EMID1, RUVBL2, SLC44A3, IFT57, TEKT1, ATP5IF1, RPL5, ARL4C, C1QTNF12, RPL23, CFAP96, SYTL2, UGCG, DNAI4, FBXW7, EPCAM, SPEF1, RPL7A, RPL13A, TRIM2, RSPO3, RPL36, NPHP1, RIDA, RPLP0, ZNF385D, CEP126, SNCA, PRLR, FSCN1, LYPD1, RGS9, RPS2, CLXN, USH1C, FAM107B, RSPH1, CIMAP3, STX2, ZDHHC14, RSPH4A, RPL27A, RALYL, RPS18, FXYD2, CD24, JAG1, RAB11FIP2, KIF12, CCDC74A, TRPM3, CFAP70, UBE2E2, GRB14, ITGA1, SMIM1, C12orf75, RPS4Y1, RPS6, AGPAT3, SPATA33, TEX9, PPIL6, FAM81B, PRR13, A4GALT, SPAG16, ECHS1, DOK6, CCDC30, YPEL2, CLU, TTYH1, GSTP1, BIN1, IFT122, RACK1, GRN, STARD10, VDAC3, PPP4R3A, DCDC2, DSEL, ZNF487, SPATA17, RPL19, TCTN1, FAM227A, C20orf96, NUP50, B4GALNT4, STAT1, LRP2, GNG11, AKAP14, DRC9, UGDH, NUDC, WDR54, PTTG1, PAX2, CFAP46, FBXW9, MORN2, DPCD, CTSC, HSPG2, TUBA4A, DHRS4, STAU1, CRTAC1, KRT8, UGT2B7, NEDD9, CFAP77, FOXJ1, PLAGL1, BNIP3, RPL3, EMX2, AIFM1, PFDN5, CFAP73, MRPL23, IFITM1, PGRMC1, ASRGL1, KIF9, BCL2, COTL1, RPS7, DALRD3, PALLD, MLF1, AKIRIN2, BLOC1S5, RPS14, BCAS3, NET1, CASP9, CETN2, CFAP107, RPS11, FAH, SMS, SOX11, ZMYND10, CAV1, PLEKHA5, MITF, JPT1, MAOA, GTF3C6, VPS8, CCDC146, CLDN3, AGTRAP, CFAP276, SLC16A10, DNM1, SLC25A6, CEP83, SLC6A13, HOOK1, CLEC18B, FAM229B, RHOBTB1, NAT14, KAZN, ATP1B1, TRIM24, DHRS2, RPL6, CNDP2, CD9, SQLE, LRRC23, TSPAN33, CFAP298, KCTD17, MPC2, CDC42, ODAD1, NDUFB2, NME7, LYPLA2, IFTAP, CFAP52, IFITM3, HMGA2, WDR86, PKIG, IGFBP7, TSC22D1, HMGCS1, TBC1D1, COX20, GMPR, ATP13A3, UCP2, UBXN11, DHRS4L2, BORCS7, KCNJ16, DDX10, SPTLC2, RGS10, NEK11, CLDN1, RPS5, ALDH9A1, PMP22, ACSM3, PRR7, EGFL6, RBM38, COL18A1, CCPG1, DCPH1, BASP1, AKR1C3, AP2S1, TPD52L1, SLC29A4, SORBS2, BUD31, RDH11, DNAH7, PARD6B, DDC, FANK1, WDR38, SNX29, ODC1, PRKAR2A, DNAAF4, KRT18, RCAN2, ETFB, RBM47, HNF1B, LRRTM1, EFHC1, MAPK10, QPRT, CYB5A, ADGRG6, DPY30, RNF157, HCFC1R1, MET, KREMEN2, SPEF2, ALDH1A1, DRC1, RPS19, CSPP1, DSCAML1, RPS13, PCBD1, CCDC40, SEMA4G, RPL13, ABO, SIGIRR, ADAMTS15, ZNF770, RPL11, CCDC198, CEBPD, COBL, DCUN1D1, RUVBL1, HLA-DMA, DNAJB13, QPCT, LHX1, CLCN5, LONRF2, USP18, GLIPR2, ATF7IP2, RAP1GAP, APEX1, CYSTM1, CLEC18A, METTL9, IFT22, GPC3, CLIC1, DDAH2, MAP3K1, GK, SLC7A7, SLC25A37, SERPINF1, FBXO17, ID1, MOK, SMIM5, CALCA, MNS1, SPATC1L, IFT27, CCDC74B, CCDC160, NAV2, MAF, PTRH1, IFITM2, DRC3, MIA2, SERPINF2, IQUB, ENPP1, FUOM, LDHB, PCK1, ADAM12, MZT2B, CCDC150, PSAT1, PDLIM4, NRGN, CTXN1, AKR1A1, PRKAR2B, RAB36, AIG1, CAMK2N1, KIF21A, LMO4, FXYD6, CST5, HSBP1, HSD17B10, CFAP36, HYDIN, SLBP, DBI, RPL8, DNAL4, ATP2B1, MAPK15, NME5, BLVRA, ARMC3, KRT19, RPSA, LGALS2, RPGR, HLA-DMB, IMPA2, RWDD4, RPL32, PODXL2, CTHRC1, IFT81, LRRIQ1, CFAP126, MZT2A, GCHFR, CLTA, NEU1, MLLT1, MGST3, SHTN1, TEKT2, ERP27, MYLIP, SPAG1, PTGR1, SYAP1, SUCLG1, FARP1, POLR2I, MAOB, ANK3, PMM1, PGAM2, GLS, NUDT5, TBX2, NR2F1, MACF1, TTLL10, CAPSL, WNT4, PHGDH, CFAP144, RPS3A, RND2, RUFY3, PIERCE2, SLIT3, VPS13B, CFAP54, CIMAP1B, NID2, SEMA4D, CALY, NKAIN4, CDH6, DYNC2I1, ACAA2, SMIM24, RPS10, POLD2, BMP7, PACRG, DAB2, LFNG, CAV2, PAX8, LIAT1, VPS37D, RRAD, TUBB4A, GRK3, KIAA1217, SPA17, BKGD, ANXA13, DYNLT2B, SPAG8, DNPH1, MDH1, NR1H4, CFAP44, ZNF703, PIERCE1, ELF3, DCXR, VEPH1

Column: 41536_2022_237_MOESM12_ESM.xlsx-Proximal_tubule_1-gene
Caption: top marker genes for each cluster (Fig. 2a, b, Supplementary Fig. 2b–d, Supplementary Data **5**)  Supplementary data 5
Genes (685): ANPEP, RPL18, NUDT16, NR2F1, TMEM140, CDHR5, WDR72, HPN, ATP5PD, KCNJ16, ELF3, PEBP1, ODC1, BMPR1B, PRLR, FAM20C, TRPM3, DNM1, SLC7A7, SLC2A4RG, LRRTM1, RUFY3, NET1, OSBPL10, CHST13, CA4, ACAT2, CALM3, VCAN, ATP5MC3, ATP5F1B, ARL4C, SEMA3D, CENPV, MYO6, GSS, SLC25A3, AHCY, ERBB4, CFI, RPL41, C1QTNF12, SYTL2, CLU, OGG1, RGN, UGT3A1, BSG, SLC4A4, ADAMTS15, NEFM, RPL8, MRPL15, GALE, SAT2, PRSS8, DALRD3, MDH1, AIFM1, GLYCTK, MNS1, PHGDH, RPS15, FGB, CIAO2B, DCXR, METTL9, TBC1D1, SMIM24, IMPA2, UQCRB, RPS13, AKR1C3, SRBD1, EEF1B2, ABHD11, TECR, MT-ND4, COMMD6, NDUFAB1, MICOS13, BBOX1, SIGIRR, EBP, RPL27, MT-ND4L, CAPN12, CIDEB, PSMA2, KLC3, BLOC1S5, CLRN3, SLC51B, GLYAT, FARP1, GLTPD2, ARMC3, MAF, BCL2, GAL3ST1, SPP1, CRAT, MT-ATP6, FMO1, RNF181, UGDH, RPS7, PRKAR2B, ACAT1, HSPG2, TNIK, OCIAD2, MSMO1, PRKAR1B, CLIC1, HNF1B, PBLD, PCP4, HOOK1, CDHR2, GCHFR, SPEF2, PPIF, PTTG1IP, RPL31, RPS8, CAPSL, RPL27A, STAU1, EIF3E, RPL6, SLC27A2, SLC5A8, CLDN4, PAIP2B, GALNT11, TUBA1C, CHCHD10, PNMA3, PPP1R16A, CTSC, MSLN, PPARG, OSBPL8, DDX10, ARHGAP18, PPA1, GSTP1, RPL13A, KRT18, PNP, ENTPD5, LYPLA2, ATP5F1A, PMM1, ACO2, CARMIL1, SSTR2, CLTRN, TRIM24, ECI1, CALM1, RPS4X, AR, EIF3K, PRR13, GPX4, PSAT1, PHB1, STRADB, PRELID1, IMPDH2, PROS1, GRB14, SERPINI1, ZNF385B, ABCC6, LMO7, HSDL2, DPP4, RHOBTB1, NR1H4, MRPL11, AGTRAP, RPL17, SLC44A3, ACOT11, RPS24, ENPP1, SYAP1, ZNF385D, MACIR, DPYS, MDH2, CAMK2N1, FLRT3, STX3, DPY30, TUBG1, RPL5, ELOVL4, PTGDS, PEPD, RAB11FIP2, ECH1, EDIL3, DDAH1, LFNG, TSPAN1, SLC35D2, ATP5PO, MZT2B, ATP5MC1, PKP2, CTSH, RPS4Y1, ACY3, HDHD3, SLC22A17, LAMTOR5, RPS16, DSEL, SPINT1, PLIN2, GIPC2, MPST, MT-ND5, RPL26, RPL10, PHYHIPL, FXYD2, WNT4, LRRC19, COA1, LDHB, C12orf75, SLC3A2, ZNF704, RTN4, NME5, HSD17B11, RPL13, RPS3, RPS9, ID1, CNKSR3, EPS8, CFAP90, CDH16, UQCRC2, BKGD, ASS1, NDUFV1, OAF, COBL, EPHA8, SLC39A5, APOM, CLPTM1L, RPL29, RPS25, LPCAT3, PTGR1, CD9, SLC44A4, CLDN3, VTN, SEMA6A, CEBPD, RPS29, FGFR3, RPL7, A1CF, RPL11, PODXL2, SLC16A10, RPL34, DBI, RPL7A, BICC1, IFITM1, RACK1, MT-CO3, RDH5, PFDN5, GPC3, KCNJ15, RPS27, MET, ACSM3, PALM, KIF9, CCDC150, SLC25A5, THY1, RPL30, AGPAT3, KLHDC8B, SLC34A1, MDK, CARHSP1, MZT2A, ALDH3A2, DAB2, HSBP1, ASRGL1, GK, GSTK1, PGAM2, SCRN2, RPL19, ARHGEF28, VAV3, DDC, NACA, KLF13, PARD6B, PHB2, TP53I3, S100A1, UQCRH, RRAD, F10, ARID5B, TCEA3, C19orf33, ID4, AGT, ACMSD, CD74, COBLL1, CYB5A, HLA-DRB1, NOP53, ATP5F1D, MST1, RAB3IP, METTL27, SORBS2, SNX2, IER5L, SUCLG1, GAMT, RBM47, CA2, CYSTM1, RSPH1, RPLP2, RPS10, CLDN10, GPR143, COX6B1, RPL36, GCAT, SHC2, NDUFA5, PCSK1N, PPDPF, CCDC198, AGXT2, RPSA, MLLT1, COX7C, ANK3, GDI2, RPS2, LRRIQ1, FABP1, TBX2, WDR54, STAT1, RPS12, TKT, IL32, NFIB, RPLP1, RPL12, POMC, TFEC, RPS6, SERPINA1, HADHA, TMEM176A, RNF5, HNF4A, RPS18, RPS5, LIPG, ISOC2, GOT1, BCHE, NEDD9, COTL1, NPC2, CRYL1, MITF, A4GALT, COX5A, BNIP3, BLVRA, CDH6, FAHD1, ARSJ, HGD, PTH2R, HLA-C, HSD17B10, CDC42, SERPINF2, SULT1E1, UBAC2, ACE2, FOXJ1, PXMP2, TNFSF12, HAAO, SERPINF1, KRT8, GLYATL1, AKR7A2, ITGA1, ATP5ME, CETN2, BLVRB, TRAP1, RPS14, CDIP1, QPRT, ITM2A, BDH2, RPL18A, MT-CO1, AMN, DHDH, TSPAN12, KCTD12, PCK1, GJB1, EGFL6, MT-ND1, ACAA2, S100A10, CYC1, UGT2A3, DHRS4L2, FTL, NDUFAF5, SLC13A1, TMEM150A, NIPSNAP1, RPS27A, LGALS2, ATP2B1, RPL14, VEGFB, BHMT, CCNB1IP1, CPM, TMEM200A, CYS1, GTF2IRD1, KLF5, BMP4, RIDA, ASB9, RPS28, IGFBP7, TTC38, STARD10, PKHD1, UGT2B7, KIF12, SLC25A1, LRP2, DHRS4, ACOT13, APOE, NUDT8, GALM, CAT, DDAH2, PCK2, PRDX2, COQ9, CLEC18A, CLDN2, CCNG1, OXA1L, SDCBP, FAH, IDH2, PIERCE1, POGLUT2, EPHA7, VIL1, MRPL32, ECI2, HCFC1R1, LIMA1, RPL35A, FGFR4, HSPD1, GGH, GPX3, DCDC2, MSRB1, TFPI2, RGS9, FTH1, PDXK, PPP1R14B, EPCAM, RPL28, B4GALT1, RPL37, MAP3K1, ATP5PB, HHLA2, HMGCS1, TUBA4B, ATP1B1, TM7SF2, EML4, COX4I1, ABCB1, COX7B, CIMAP3, SNX29, C1orf115, PDHA1, SMIM1, ATP5IF1, PPFIBP1, MRPL3, GLS, RDH11, PLAGL1, MPC2, TGIF1, RPL3, CCND2, MCCD1, JPT1, MAPK15, LACTB2, RPL32, DOK6, SLC40A1, APOA1, PLEKHA5, ANXA13, TUBB4B, DCPH1, ACSM2A, SLC25A6, CLCN5, ASAH1, AZGP1, KGD4, WDR12, ANO3, CFAP126, IFITM3, GSTM4, MTCH2, SLC39A4, ALDH1A1, USH1C, FUOM, RPL24, BIVM, BCAS3, MGST3, NEU1, TMEM256, SPATC1L, SPARCL1, YIF1A, NQO2, FBXO17, ALDH2, TPI1, ETFB, ERBB3, RPL23, RPL9, AKR1A1, NDUFS7, PCYT2, CLEC18B, AP2S1, ECHS1, AKAP5, ADH5, UBA52, SUSD3, KHK, RPS3A, SLC6A13, TBC1D7, ERI3, CD24, GRB7, MT-CO2, GATM, HMGA2, FTCD, RALYL, GNG11, CUBN, AFP, RAB29, SLC37A4, TPD52L1, SFXN4, RPL39, LGMN, MMP7, MAOB, CTSB, BORCS7, MLF1, GOLGA7, HNF4G, ATP13A3, C3orf85, FAM107B, TPT1, PDZK1, DNPH1, BIN1, SLC16A4, FHOD3, ACAA1, RPS23, ALDH6A1, TMEM176B, TSPAN18, DECR2, UGCG, FDPS, PPP1R14C, RPS19, CISD1, C1orf210, DDT, EMX2, EPS8L2, SPX, RPLP0, AQP6, SLC3A1, KLF6, TM7SF3, TMBIM6, MRPS25, USP18, KIF21A, RPL23A, YPEL2, FABP3, ANXA4, TUFM, ADH6, TMT1B, RPS15A, ATP6V1F, RPS21, SEPHS2, KISS1R, EPHX2, BRI3, RPS11, NIT2, MPZL1, DNALI1, AIG1, DRAM1, ALPL, RPL35, CLDN7, TMSB10, PLEKHJ1, HOOK2, RPS20

Column: 41536_2022_237_MOESM12_ESM.xlsx-Proximal_tubule_2-gene
Caption: top marker genes for each cluster (Fig. 2a, b, Supplementary Fig. 2b–d, Supplementary Data **5**)  Supplementary data 5
Genes (747): HEXB, ADH6, STX3, MDH1, OGG1, APOM, DOK6, UQCRB, CYBA, PKP4, GCA, DDAH1, CPPED1, DIO1, NIT2, TM7SF2, INAVA, MET, RAB32, TMSB10, ZNF385B, HAAO, ARHGEF28, COMMD6, PRLR, PHPT1, C12orf75, IMPA2, TPI1, REXO2, HLA-B, STK17A, RPL12, MPZL1, RIT1, TMEM177, KLF5, VTN, NUMB, ID2, ACSM3, CTSH, VEGFB, CLIC1, VDAC1, ASAH1, AFP, RAB25, GLUD1, MITF, RNF181, COA3, GLRX, CPM, RTKN, CD9, MDH2, ATP5F1D, HNF4G, GALNT14, SMIM24, SEMA4D, EGFL7, VMP1, SETD3, PALM, TFPI, PRKAR1B, GAMT, CALM3, MARVELD3, KLHDC8B, RGL3, ATP6V1F, LDHB, NUDT8, KLF6, DIPK1B, ART5, S100A1, PEBP1, RPL29, MT-ND4, STXBP6, MVP, TUFM, SLC27A2, MYO7B, ARL2, DUSP9, EIF4A1, DBNDD1, BPGM, UTRN, PTP4A1, PPP1R1A, WDR12, TXN, TECR, EZR, SSR2, GSTO1, MCUR1, FTH1, A4GALT, ACSM2B, NEFM, FDFT1, PRR7, TKT, MAP7, SLC16A9, TUBB2B, S100A11, PCBD1, MT-ND1, P2RX4, RALYL, C1orf210, ERP29, CLSTN3, LGALS2, ACO2, CDK2AP2, SERINC2, PRSS8, BCL7A, PDZK1, PRR13, CYB5A, TES, NQO2, CBLN2, KGD4, GALNT11, ATP5MC3, LPGAT1, DNPH1, RDH5, IRX6, FLRT3, ACAA1, RPL27A, KRT18, CCDC198, BLVRA, SUCLG1, ASPH, NDUFB9, IL32, SLC44A4, CDC42, CA2, PEPD, SCP2, HES1, FTCD, ACADS, OCIAD2, ENPP3, DNM1, PPP1R16A, LRATD2, TSPAN33, EPS8, GK, HADHA, CD24, HOOK2, HMOX1, UGT8, SMAGP, FXYD2, TBC1D4, ADH5, RPS7, IRX3, HSD17B14, RPL10, DPYS, ECH1, HDHD3, C1QTNF3, NET1, RARRES2, SORBS2, RPL26, APOE, TMEM176B, KCNJ16, SERPINI1, AKR1C3, RPL13, C1QTNF12, RPL31, BDH2, FUT9, STARD10, RACK1, SERPINF1, FTL, RPL38, PLAAT3, PHYH, SLC16A4, ACSM2A, GGH, SLC4A4, PPP1R14B, RDH11, SEMA3D, DSEL, MSRB1, USH1C, SYNE4, PMM1, CLDN2, ATP5PF, SIM1, TOLLIP, MZT2A, SLC22A17, TSPAN12, CYB5R3, DHRS1, SPEF2, RPL28, CTSB, GSTP1, MTSS1, PCYT2, NFIB, ERBB4, FABP3, TUBG1, TCN2, ALDH4A1, LAMA1, AOC1, DAB2, LRP2, GALM, AGMAT, MT-ND3, TMEM200A, GAL3ST1, CBR1, HNF4A, TRAPPC6A, YIF1A, FMO1, GLTPD2, SH3YL1, SLC25A5, DHRS7, ANPEP, KIF12, CYP27A1, TPM3, GJB1, CLDN10, GALE, ACAT1, STEAP1, TMEM82, NHS, JPT1, QDPR, CRYAB, LAMB1, SLCO4C1, CLDN7, RPS8, AKR1C1, BCHE, CFL1, ANK3, VAV3, RHOB, SMIM1, F10, DPEP1, TNFSF10, SYNE2, COBLL1, MALL, ARHGAP18, CDHR2, RPS15, AIMP1, BHMT, TFEC, TTC38, CGN, MT-ND4L, ECI2, RPS4X, RPS5, AGT, AMACR, TPD52L1, TNFRSF12A, MDK, CISD1, ODC1, RPL7A, AP2S1, LGMN, GSTK1, CFDP1, BMP4, EBP, RPL14, CDH6, FGFR4, PLLP, BIN1, TBC1D1, ALDOC, SLC44A3, CRYM, SCRN2, TNFSF12, ALDH2, CDK10, TUBA1C, CLEC18B, GATM, ATP1B3, COA1, GRB7, AP1M2, F12, CAPN12, MMP11, TUBA1A, MGST3, HOOK1, COX5A, AHCY, DZIP3, PFDN5, SUSD3, VCAN, COTL1, GPX4, RPS20, PLBD1, GFER, PRKAB1, BBOX1, SESTD1, GBA2, PGAM2, GNG11, B4GALT5, PRDX4, CHPT1, RPLP2, LPP, RPS24, UGCG, CLRN3, FAHD1, GLS, DKK1, APOA1, DDC, CLDN6, GDF15, ABCC6, HMGA2, RDH10, GRTP1, LSM4, BRI3, GLYATL1, ALDH1L1, SNX7, BOD1, SERPINE2, SLC3A2, PECR, CIDEB, EPS8L2, DPP4, DECR2, SHISA5, OGDHL, CALM1, CDKN1C, SDCBP, C1orf115, CCNB1IP1, PRELID1, GOT1, PDGFA, RPS18, RPS28, UGT2B7, TMC4, HEBP2, AK4, LRRK2, TMBIM6, CD68, AZGP1, ETFB, MYO6, GCDH, MIA2, ROGDI, CLDN3, EPCAM, CRB3, GDI2, EIF1, PHB1, PCK1, TNIK, NME4, SLC22A5, DMKN, TINAG, RPS2, SEMA5A, ECI1, DYNC2LI1, SLC6A13, SRSF12, TXNDC17, SLC13A1, COL6A1, RPS14, RGS9, FHOD3, TPT1, ATP1B1, ASRGL1, SERPINA1, AGPAT2, S100A14, EFNA1, BTG1, GCAT, CTSA, EIF3K, CCSER1, KIF21A, CUBN, EDNRB, FARP1, TRAP1, RPS6, UQCRH, ZDHHC9, MTCH2, SLC34A1, MAPRE2, PCSK1N, CRYL1, NEU1, C19orf33, KLK1, EPHA7, RAB29, CHCHD10, LMAN2, CKB, ACMSD, ELF3, MT-CO2, HGD, BKGD, KLF3, AQP6, RPL34, HOMER3, ATP5PD, SIGIRR, PSMA2, RTN4, MT-CO3, METTL27, PLEKHA1, AIG1, ABHD11, LRRC75B, DDT, CA4, IRX5, TMEM252, HSPD1, DGKH, SULT1E1, CYS1, EMID1, CST3, RPS21, ATP5MC1, SLC39A4, CD63, KRT8, OSBPL8, HAO2, PRDX2, COX6A1, TMEM176A, TOX3, TNNI3, ANKS4B, MPC1, HSDL2, ZNF704, ACOT13, NIPSNAP1, CARD19, AKR7A2, RIDA, SH3BGRL3, NPC2, ARL6IP5, MPC2, CHRNA4, SLC25A6, VAT1, PRDX1, TUBB4B, GPRC5C, LRRC19, FOLR1, HINT1, RASSF4, RPL8, SNX29, FAM20C, RNF130, DPY30, NICOL1, AGPAT3, IER5L, PNMA6A, SDC4, SLC51B, KANSL1L, ENTPD5, RPS29, SLC5A8, HLA-C, RMND1, CLEC18A, MSN, MST1, RASSF6, TMEM174, KCNJ15, ARID5B, PLEKHJ1, BNIP3, PGPEP1, HOXA10, EFHD1, SLC39A5, NEFL, CDHR5, SPINT1, EML4, SLC7A7, EDIL3, PPA1, FAM107B, RPLP0, DBI, MAP3K1, TMEM150A, NOP10, GGT1, LACTB2, PAIP2B, PTGR1, KYNU, BSG, BCAT2, PLIN2, BICC1, TMEM41A, PHYHIPL, CLIC4, MSRA, RGN, ATP5ME, MGLL, S100A10, NUCB1, WWC1, CD74, IER2, STOM, RPL9, BLVRB, TSPAN1, AMN, RAB3IP, CLDN19, A1CF, AKR1A1, GIPC2, FZD5, SHC2, FNBP1L, CSRP2, RPL41, MT-ATP6, RNF5, SLC67A1, ASS1, PODXL2, TMT1B, CLU, EMX2, DDAH2, YBX1, PNMA3, HMGCL, ALDH6A1, ACAT2, MAN1A1, IDH2, BMP3, ANXA4, SLC2A4RG, TCEA3, PDLIM1, FUOM, LPCAT3, CAPG, AGXT2, DRAM1, RPS4Y1, RAB17, USP18, ITM2C, PPP1R14C, MSMO1, SEMA6A, EEF1B2, YPEL2, BPHL, CAPN1, MSRB2, DCDC2, SMS, TGIF1, CLDN4, CLCN5, KLHL13, NEDD4L, MT-ND5, CARMIL1, HNF1B, RHOBTB1, FGFR3, ACY3, PPFIBP1, MRPL32, COBL, MPST, SOX4, LYPLA2, MT-CO1, HPN, METTL9, ALDH1A1, NINJ1, CAMK2N1, TMEM256, SAT2, SERPINF2, PBLD, FGD4, GPX3, PPDPF, RAB3B, RGS14, EIF6, RHOA, YWHAH, PAFAH1B3, ARHGDIG, HIP1R, ALDH3A2, TSTD1, ERICH5, ACAA2, VIL1, RHOC, TMEM140, GLYAT, SLC35D2, HMGA1, PGF, TMEM120A, DHDH, UGT3A1, DHCR24, PSAT1, POU3F3, CSTB, GCHFR, LMO7, SPP1, EPHX2, KLF2, RBM47, TP53I3, SLC3A1, ERBB3, B4GALT1, CYSTM1, TFPI2, CENPV, MCCD1, KLF7, DCPH1, SLC37A4, LAPTM4A, SRBD1, FBRSL1, NR2F6, ADAMTS16, CEBPD, CFI, LAMTOR5, POMC, SSTR2, PNP, STRADB, ACP5, GYPC, MPP1, CHST13, ANXA13, MACROD1, CCNG1, SEPHS2, SLC25A1, ZDHHC14

Column: 41536_2022_237_MOESM12_ESM.xlsx-Loop_of_Henle-like-gene
Caption: top marker genes for each cluster (Fig. 2a, b, Supplementary Fig. 2b–d, Supplementary Data **5**)  Supplementary data 5
Genes (561): DPP4, PFKFB3, TMC4, RPL36A, POU3F3, MECOM, PAFAH1B3, PPP1R14B, SH3YL1, NEFM, SLC6A13, PRKAR1B, TPM3, DHRS7, CERS4, SLF2, HNRNPA1, PRKAG2, RAB3B, PHACTR1, ADGRF1, HPN, FTL, KIF21A, SLC38A1, TLE2, CCNG1, LRATD2, RPL8, PTPRF, FAM89B, FARP1, RPS4Y1, PTPN3, ITGB6, HES1, TMEM47, CYBA, CKB, UBAC2, IRX5, RGL3, PDGFA, RAB25, RBP1, SEMA3D, HINT1, SMS, MT-ND1, NOVA1, SEPHS2, EFNA4, SKAP2, FLRT3, FGD4, KHDRBS3, TMEM41A, SYNE4, PPDPF, RIPPLY1, APEX1, UBE2L6, SLCO2A1, SEMA6A, HLA-C, ITGA2, DBNDD1, CLU, SECISBP2, MT-CO2, HOXD8, RPL10, SINHCAF, FAM171A1, RPL29, CA12, PCDH17, SPATS2, COMMD6, GYPC, ACP3, RPS20, LIMA1, CDC42SE2, PERP, KRT18, EGFL7, BLNK, MEST, TXN, PAX2, MPC2, LCMT1, TRPS1, TCIM, RPS8, CRYL1, SLC44A3, VMP1, RPL39, TPM1, TUBB2B, LMO4, LRRK2, MYC, TRIM24, UBE2E3, MPZL1, YBX1, SEMA4D, HEBP2, SYAP1, PRSS8, RTN4, WLS, DEPTOR, ADGRG1, CYSTM1, HIP1R, RPL41, S100A16, TLE5, KRT19, YWHAH, LLGL2, DNM1, LIMD2, UCHL1, MEAF6, RALYL, SPRY1, FUT9, RACK1, RPL38, LIPC, CIAPIN1, ADAMTS1, HMGA2, SHC2, SLC34A2, RPS3A, RHOBTB1, RPS9, HGD, RAB17, GCAT, SLC25A6, FHOD3, CDK2AP2, TUBA4A, MGLL, MYEF2, SDC4, PLEKHA1, TSPAN15, PODXL2, SLC12A1, ITM2C, SPP1, NME1, TMSB10, PITPNC1, INAVA, AKAP7, FNBP1L, PATZ1, FGFR3, PAPSS2, ASAH1, MT-ND4L, IDH2, EMX2, GRB14, RPS4X, RHOB, PLCB1, ADGRL3, SLC2A4RG, CCNB1IP1, VCAN, ALKAL2, CLDN19, SLC25A5, DBI, ZNF581, NHS, HLA-B, IRX3, PTBP3, B4GALT1, RPS10, YPEL2, GAL3ST1, MAP7, WNT7B, UQCRH, CDKL2, UGT2B7, CITED2, HOXD9, PKP4, PTPN13, QPCT, FAM107B, TUBA1C, RDH11, ITPRID2, NICOL1, ADAMTS5, GNAI1, MT-CO1, TMEM176B, RPL13, STX3, MARVELD3, PIK3C2A, PRDX2, TNFRSF12A, ZDHHC14, PPFIBP1, DCDC2, DIPK1B, CD24, TES, PRR15L, MET, TACSTD2, NREP, HOXA5, SIM2, MFHAS1, GPRC5C, TP53I3, RPL26, S100A14, CRACR2B, ID1, BMP3, TKT, BTG1, RALGPS2, DPY30, RPL7A, VAV3, LAMA1, NONO, OGFRL1, SLC22A17, LYPLA2, GRB7, PALM, PFDN5, KLF6, LFNG, KRT8, STARD10, SLITRK5, RPS6, RBM47, C1QTNF3, CBLN2, UNCX, SESN3, USP18, SLC35F2, ADAMTS16, MITF, ZNF33B, RPS12, GGT1, CLDN6, NPC2, SCIN, HOXC6, HOXA9, CARMIL1, GLCCI1, KCNJ15, RPS2, SMARCA4, CNIH4, SMIM14, MYO6, RPS24, CEBPD, COA3, MEIS3, UTRN, CACNA2D1, TBC1D4, NEFL, LIMCH1, RPS5, ANK3, COBLL1, DHCR24, GALNT11, EDIL3, SERPINF2, IRF2BP2, RPL31, CGN, HOXA10, RPL28, CRYM, ORAI2, FXYD2, LDHB, ERBB4, NCOA7, SLC44A4, PHYH, COL18A1, MARVELD2, ACSM3, ATP1B3, FBRSL1, TMEM123, FGF12, PRKCQ, GSTP1, PLAGL1, RPSA, SMIM24, RPS21, AP1M2, CLDN4, PAPPA2, TINAG, COX5A, AP1S1, DOK6, RPL3, LAPTM4B, RND3, GNG11, MDH1, ELF3, S100A10, EPCAM, SESTD1, SUCLG1, ID2, DYNC2LI1, MMP7, SLC4A4, SOX4, SSR2, IER5L, PLEKHH2, EFNA1, KLHL13, PHGDH, MARCKSL1, MTURN, ST14, DDAH1, RHOA, MT-ND5, HOXC5, FXYD6, IRX6, MYL12A, ARHGEF28, RTRAF, WFDC2, GALNT14, HMGB3, PDZK1, SPINT1, SCTR, PICALM, ID4, ACAA2, MDK, MAN2A1, SDCBP, KIF12, MINDY2, MARCKS, ARHGEF19, EIF3K, RPS18, ANP32E, EPHA7, MOB3B, JAG1, HLA-DMB, CAMK2N1, DNER, CYP27A1, HOXB9, MUC1, PATJ, BICC1, RPL12, CLDN3, SATB2, IRX2, SNX29, HOXB6, LPP, TNFSF10, RPL14, HOOK1, MTSS1, CHCHD10, PLEKHJ1, THSD4, ANXA4, APOE, CDC42, RAB3IP, OXCT1, SEC23B, HOXB3, ATP6V1F, SLC27A2, HOXA3, TMEM176A, GCA, HNF1B, TPST1, CPE, DKK1, TMEM125, KIAA1217, SERPINE2, ARID5B, SIM1, ODC1, KRAS, PLPPR1, TFAP2B, ATP1B1, EGR1, PRRG1, BPGM, BSPRY, RPL34, IMPA2, AKIRIN1, UGT8, DUSP6, COX20, KLF5, SOX11, OTUD1, IVNS1ABP, MAN1A1, PROM1, HOOK2, CYB5A, TUBA1A, EIF3F, MT-ND4, MSRB1, EEF1A1, RPL23, C12orf75, SERINC2, CDH1, FAM241B, PPP1R14C, TSPAN33, RPS7, LIPG, FN1, CRB3, HMGA1, CACNB4, ANXA11, JPT1, KLF3, MAL, BCL7A, MACROH2A2, CYS1, PSMB8, VAT1, AGPAT2, RPL37, SCUBE3, CPM, RNF144B, GLRX, SORCS1, METTL9, ASPH, CLCN5, GMDS, HOXB2, HOXB8, RPS3, LRATD1, DUSP9, CIT, KCNJ16, TFPI2, TOX3, NPM1, TMPRSS4, PRKAB1, CTDSPL, HSP90AB1, MPC1, MIA2, PRSS35, CLDN10, SNRK, MYO9A, RCAN2, IER2, RPS19, CISD1, NALF1, GSTM3, PHYHIPL, CLEC18B, CTXN1, WWC1, UNC13C, PCSK1N, KCTD1, FOS, MZT2A, LAMB1, CLDN7, BASP1, CLIC1, CAPG, SOX6, GSPT1, LRRC75B, RPL7, PPP1R1A, DDAH2, RPS14, OCIAD2, ZBTB20, RPL6, AP2A2, GJB1, RDH10, SAT1, RPLP0, EPHA4, CRYAB, IRX1, HOMER3, CCDC198, DMKN, ELSPBP1, RIDA, FRMD4A, MEX3A, RPL27A, RPL18, CAPN1, CLCN3, C1orf210
